Gene lists read by software from the paper's tables and supplementary files (Rummagene). Names were converted to human gene symbols, whatever the organism studied; row order is not kept.

Genes (1486): ABCA1, ABCA12, ABCB1, ABCB6, ABCC4, ABCG1, ABHD14A, ABHD14B, ABHD6, ABHD8, ABI3, ABL2, ACKR2, ACOD1, ACOT11, ACOT13, ACOT8, ACP3, ACSBG1, ACSS3, ACTG2, ACTL6B, ACTN2, ACVR1C, ADAM11, ADAM19, ADAM8, ADAMTS12, ADAMTS14, ADAMTS15, ADAMTS2, ADAMTS4, ADAMTS5, ADAMTS6, ADAMTS8, ADCY1, ADCYAP1, ADD2, ADGRA1, ADGRB2, ADGRB3, ADGRG2, ADGRL4, ADIPOQ, ADORA2A, ADORA3, ADRA1B, ADRA2A, ADRB2, AFF2, AGMAT, AGO2, AGTR1, AGXT, AHRR, AIFM3, AK6, AKAP12, AKR1B10, AKR1D1, ALDH1A3, ALDH9A1, ALOX5, ALPK3, AMDHD2, AMMECR1, AMN, AMN1, AMPH, AMT, AMY2A, ANGPT1, ANGPT2, ANK1, ANKDD1B, ANKFY1, ANKRD2, ANKRD24, ANKRD33, ANKRD39, ANKRD52, ANLN, ANPEP, AOAH, AOC1, AP3B1, AP3S2, AP5S1, APBB1IP, APC2, APCDD1, APOC3, APOH, AQP11, AQP3, ARB2A, ARFGEF3, ARHGAP25, ARHGAP28, ARHGAP30, ARHGAP42, ARHGAP45, ARHGEF33, ARHGEF7, ARRDC2, ARSH, ARSI, ASAP1, ASCL2, ASIC2, ASIC4, ASNS, ASPHD2, ASS1, ASTN1, ATAD5, ATCAY, ATP10B, ATP10D, ATP11A, ATP13A4, ATP2A3, ATP6V0A1, ATP6V0E2, ATP6V1C2, ATP7A, ATP8A1, AWAT1, AXIN2, B3GALT5, B4GALNT3, B4GALT1, BAALC, BAAT, BACE2, BAIAP2L2, BANK1, BBX, BCAT1, BCL2A1, BCL2L15, BCL7A, BDP1, BGLAP, BHLHE22, BICC1, BIN2, BLVRA, BMP4, BMP5, BMP6, BMP7, BMX, BRCA1, BRINP1, BRIP1, BRIX1, BTC, BTK, BTNL2, C14orf132, C1QA, C1QB, C1QC, C1QTNF12, C1QTNF4, C1QTNF8, C1orf115, C1orf198, C1orf232, C22orf39, C3, C3AR1, C8G, CA10, CA13, CA4, CABP1, CABP2, CABP4, CACFD1, CALCRL, CALHM6, CALML4, CAMK1D, CAMK1G, CAMK2N1, CAMKV, CAP2, CAPN3, CAPN5, CAPN6, CARD10, CARD9, CARMIL3, CARTPT, CASR, CBARP, CBL, CBLN3, CBY1, CCDC125, CCDC157, CCDC171, CCDC50, CCDC88A, CCKAR, CCL19, CCL4, CCNA1, CCNA2, CCNF, CCNJ, CCR2, CCR6, CCR7, CCS, CD109, CD14, CD180, CD1B, CD200R1, CD28, CD36, CD38, CD4, CD48, CD72, CD74, CD83, CD86, CD8B2, CDA, CDC26, CDH18, CDHR1, CDHR2, CDK14, CDO1, CDON, CENPE, CENPH, CENPK, CEP128, CEP135, CEP55, CEP85L, CER1, CFAP44, CFAP45, CFAP69, CH25H, CHCHD10, CHODL, CHRDL1, CHRDL2, CHRM3, CHRM5, CHRNA3, CHST13, CHST15, CHST7, CHSY3, CIDEC, CIT, CITED4, CKAP4, CLCN5, CLDN10, CLIP2, CLMN, CNN1, CNTLN, CNTN3, COASY, COG3, COL6A1, COL9A1, COLEC12, COMMD4, CORIN, CORO2B, CORO6, COX14, CPAMD8, CPAP, CPLANE2, CPN2, CPO, CPZ, CREB3L1, CREB3L3, CRELD1, CRH, CRIP1, CRISPLD2, CRLF2, CRTAM, CRYAB, CRYGN, CSAD, CSDC2, CSF1R, CSF2RA, CSF3, CSF3R, CSPG5, CSRP1, CTNNA2, CTRB2, CTSC, CTXN1, CUX2, CWH43, CX3CR1, CXCL12, CXCL13, CXCL14, CXCL8, CXCR1, CXCR5, CYB561, CYBB, CYGB, CYP1A2, CYP24A1, CYP2W1, CYP39A1, CYP4F11, CYP7B1, CYSLTR2, CYTH4, DACH1, DAPP1, DBI, DBNDD1, DCLK3, DCP1A, DCP2, DCSTAMP, DDHD2, DEFB4A, DENND1B, DENND4A, DEPDC1B, DES, DGKH, DGKQ, DHDH, DHFR, DHH, DHRS11, DHRS4, DHX29, DIAPH2, DIAPH3, DICER1, DIMT1, DIP2B, DIRAS1, DIS3, DKK1, DLGAP5, DLX2, DLX5, DLX6, DMRT2, DMXL1, DNA2, DNAAF19, DNAAF4, DNAH5, DNAJA1, DNAJC22, DNAJC5, DNER, DNPEP, DOC2B, DOCK2, DOCK8, DPEP1, DPEP2, DPYSL5, DRAXIN, DRC5, DSCAML1, DUSP23, DUSP26, DUSP29, DUSP6, DYNC2LI1, E2F7, EAF2, EBF1, ECH1, ECT2, EDF1, EDNRB, EEF1A2, EFHC1, EHD2, EHF, EHHADH, EIF4EBP3, ELAPOR2, ELAVL4, ELK4, ELL2, ELMO1, ELP1, EMB, ENC1, ENDOV, EPAS1, EPB41, EPB42, EPDR1, EPHB2, EPS8L3, EPX, ERBIN, EREG, ERG, ERO1B, ESR1, ETS1, ETV4, EVI2A, EXO1, F10, F11, F13A1, F2R, F2RL3, F3, F7, FAAH2, FADD, FAH, FAM131A, FAM163A, FAM163B, FAM174B, FAM181B, FAM199X, FAM219A, FAM3D, FAM8A1, FANCA, FANCB, FANCC, FANCI, FAP, FAR2, FASLG, FAT3, FBLN2, FBN1, FBXL16, FBXL4, FBXO41, FECH, FEM1C, FEZ1, FGF1, FGF10, FGF22, FGFR2, FIGN, FKBP11, FLOT1, FLT1, FLVCR2, FMC1, FMNL1, FMO3, FNDC3B, FNDC5, FOXD1, FOXD3, FOXG1, FOXRED1, FREM1, FRMD7, FRS2, FRYL, FSD1L, FTCD, FUT7, FXYD2, FYB1, GAB2, GABBR2, GABRB3, GABRG2, GABRG3, GAD2, GAL, GALNT13, GALNT16, GALR1, GAP43, GAS2, GASK1B, GATA3, GBE1, GCDH, GCK, GCSH, GDF7, GEMIN5, GFI1B, GFRA2, GFRA3, GGT5, GGT7, GHR, GIN1, GINS2, GJB1, GLCE, GLDC, GLIS1, GLOD5, GLS2, GMFB, GNB4, GNG13, GOLGA7B, GOLM1, GOLT1A, GPATCH2L, GPATCH4, GPR119, GPR141, GPR156, GPR157, GPR174, GPR183, GPR65, GPR68, GPR82, GPRIN3, GPX4, GRAMD4, GRAP2, GRAPL, GREB1L, GRHPR, GRIA2, GRIK3, GRP, GSTM2, GTSE1, GTSF1, GUCY1A2, GULP1, GYG2, GZMA, HACD4, HACL2, HAND1, HAND2, HAPLN1, HAS2, HAUS1, HAUS3, HAUS6, HAVCR1, HBA1, HCK, HCN2, HDC, HEG1, HELLS, HELZ2, HEPACAM, HEPHL1, HESX1, HEXIM1, HGF, HHIPL2, HIPK1, HIVEP3, HK3, HKDC1, HLA-DMA, HMCN1, HMGCS2, HMMR, HMX3, HOOK1, HOOK2, HOOK3, HOXA11, HOXB5, HOXB9, HOXC9, HOXD10, HOXD9, HPGDS, HPSE2, HS3ST2, HS3ST3A1, HS3ST5, HSD17B1, HSP90AA1, HSPB1, HTR6, HTR7, HYKK, IAPP, ICA1, IDUA, IFI27L2, IFI6, IFNG, IGF2, IGF2BP1, IGFBP2, IGSF1, IGSF11, IGSF6, IHH, IKZF1, IL10, IL10RA, IL12A, IL13RA2, IL17A, IL17REL, IL18, IL18R1, IL18RAP, IL1B, IL1R1, IL1R2, IL1RAP, IL1RAPL2, IL20RA, IL21R, IL22, IL22RA2, IL2RA, IL2RG, IL31RA, IL4I1, IL5RA, IL6ST, IL7R, ILDR2, IMP3, INA, INKA2, INO80D, INPP4B, INPP5D, INSRR, IQCJ, IQGAP1, IRAG2, IRF5, ISLR2, ITGA11, ITGA2, ITGA2B, ITGA4, ITGA8, ITGAV, ITGB2, ITGB3BP, ITGB6, ITGB7, ITPRIP, IYD, JAK1, JPH1, KATNAL2, KAZALD1, KCNA4, KCNB2, KCNC2, KCNH2, KCNH8, KCNJ2, KCNJ5, KCNK13, KCNK2, KCNQ1, KDM1B, KERA, KHK, KIF11, KIF13B, KIF14, KIF15, KIF18A, KIF1A, KIF21B, KIF24, KIF5A, KIRREL3, KLF12, KLHDC8B, KLHL14, KLHL32, KLHL38, KPNA1, KRT13, KRT222, KRT24, LAMA1, LAMB4, LAPTM5, LARP4B, LCA5L, LCAT, LCP1, LCP2, LDLRAD1, LDLRAD3, LECT2, LGI3, LGR5, LHX8, LIFR, LIPG, LIX1, LMBR1L, LMBRD2, LMNA, LMNB1, LMOD1, LMX1B, LNPEP, LOX, LPCAT1, LPCAT2, LPP, LRAT, LRMDA, LRP4, LRP6, LRP8, LRRC15, LRRC17, LRRC61, LRRN2, LRRN3, LRRTM4, LRTOMT, LSM1, LSMEM1, LUZP2, LY86, LY96, LYPD6B, LYVE1, MAB21L1, MACC1, MAFA, MAFB, MALT1, MAMDC4, MAN2A1, MANEA, MANEAL, MANSC1, MAP1LC3C, MAP3K1, MAP3K6, MAP6, MAPK11, MAPK9, MAPT, MARCHF3, MARCO, MAT1A, MATN1, MB, MBLAC1, MBOAT2, MC5R, MCM10, MCM6, MCM9, MCTP1, MDK, MECOM, MED11, MEF2B, MEF2C, MEP1B, MESP1, METTL18, MFNG, MGA, MGAT1, MGAT4D, MGST2, MID1, MIEF2, MLKL, MLLT11, MLLT3, MLXIP, MLXIPL, MLYCD, MMD2, MMP1, MMP10, MMP13, MMP27, MMP9, MMS22L, MOB3B, MOGAT2, MPV17, MPZL2, MRAP2, MRPL43, MRPL9, MRPS21, MRPS27, MSH3, MSX2, MT-ATP6, MT-ATP8, MT-CO1, MT-CO2, MT-CO3, MT-CYB, MT-ND1, MT-ND2, MT-ND3, MT-ND4, MT-ND4L, MT-ND5, MT-ND6, MT4, MTFP1, MTG1, MTHFD1L, MTMR12, MTREX, MUSK, MYB, MYCBPAP, MYCT1, MYH15, MYL2, MYL4, MYL6, MYL9, MYO1A, MYO1D, MYO1F, MYO1H, MYO5C, MYO7B, MYOC, NAALADL2, NADK2, NANOS1, NCAPD3, NCAPG2, NCEH1, NCF2, NCF4, NCKAP1L, NCMAP, NCOA3, NCOA7, NDC80, NDNF, NDST4, NDUFA2, NDUFA6, NDUFB2, NDUFS5, NECAB1, NEDD8, NEFH, NEFL, NEFM, NEGR1, NELFE, NEURL2, NEXMIF, NFAT5, NFATC2, NFATC3, NFIA, NFIB, NFKBIZ, NHEJ1, NHERF1, NHERF4, NID1, NINJ1, NIPSNAP1, NKIRAS1, NKX2-1, NKX2-2, NKX6-3, NLGN3, NLRC3, NMB, NMBR, NMNAT2, NMU, NMUR1, NOG, NOL6, NOS2, NOX4, NOX5, NOXO1, NPM2, NPNT, NPR3, NPTX1, NPTXR, NQO1, NR1D1, NR1I3, NRG2, NRK, NRROS, NSG1, NSG2, NT5E, NTMT1, NTMT2, NTNG2, NTRK2, NUAK1, NUDCD1, NUFIP2, NUP155, NUP210, NXPH1, OBSL1, OIT3, OLFM4, OMG, OPA3, OPN1LW, OPN3, OR51E2, ORC1, ORC2, OSCP1, OSR2, OTOS, OTP, P2RX2, P2RY4, P2RY8, P4HTM, PACRG, PADI3, PAFAH2, PAG1, PAK3, PAPPA, PARVG, PATL2, PAX3, PAX5, PBXIP1, PCDH19, PCDH7, PCGF2, PCGF3, PCGF5, PCP4, PCP4L1, PCSK1, PCYT2, PDCD11, PDCD2L, PDE1A, PDE1B, PDE1C, PDE6B, PDE7A, PDE7B, PDGFRA, PDGFRB, PDLIM7, PDXK, PDZD2, PDZK1IP1, PENK, PEPD, PET117, PFDN2, PFDN6, PGBD5, PGCKA1, PGLYRP2, PHC3, PHEX, PHOX2B, PI15, PIEZO2, PIGBOS1, PIK3CD, PIK3R5, PIKFYVE, PIN4, PIPOX, PIRT, PITHD1, PITRM1, PLA2G4A, PLA2G5, PLAU, PLCB2, PLD4, PLEK, PLEKHA8, PLEKHG1, PLEKHH2, PLIN2, PLIN4, PLP1, PLPPR4, PLXDC1, PLXNC1, PLXND1, PMAIP1, PMCH, PMP22, POLE4, POLK, POPDC2, POSTN, POU2F1, PPARG, PPEF1, PPEF2, PPIL6, PPIP5K2, PPM1E, PPP1R14C, PPP1R1C, PPP1R3D, PRAG1, PRC1, PRDM1, PRDM5, PRDM6, PRDX1, PREB, PREX1, PREX2, PRIM2, PRKG2, PRLR, PROC, PROKR1, PROS1, PROX1, PRPH, PRUNE1, PSMB6, PSTPIP1, PSTPIP2, PTCH2, PTH2R, PTPN1, PTPN14, PTPN20, PTPRB, PTPRC, PTPRD, PTPRN, PTRHD1, PTX3, PYGB, PYGO1, QKI, QPRT, R3HCC1L, RAB11FIP4, RAB33A, RAC2, RAD1, RAI14, RALY, RAPGEF5, RAPGEFL1, RASAL2, RASD1, RASEF, RASL10B, RASSF2, RASSF5, RBL1, RBP1, RBPJ, RCOR1, RDX, REEP6, RELL2, REM1, REN, RFC1, RFESD, RFLNB, RFX7, RGCC, RGMB, RGN, RGR, RGS1, RGS18, RHBDL1, RHOG, RHOH, RHOJ, RHOV, RICTOR, RIF1, RIMS3, RLBP1, RMI1, RNASE6, RNASEH2A, RNF122, RNF144A, RNF144B, RNF152, RNF32, RNPEP, ROBO1, ROPN1L, RPGRIP1L, RPP25, RPRM, RPS19, RPS28, RPS6KA2, RPS6KA3, RPS6KA6, RSPH14, RUNDC3A, RUNX1, RUNX2, RUNX3, S100A12, S100A6, S1PR3, SALL1, SAMD10, SAMD12, SAMD14, SAMSN1, SASH1, SATB2, SBK1, SCD5, SCN2B, SCN3B, SCN9A, SCNN1A, SCNN1B, SCNN1G, SCO2, SCRN2, SCTR, SCUBE1, SCUBE3, SCX, SDC1, SDK2, SDR42E2, SEC14L5, SEC16B, SEC24D, SELENBP1, SEPTIN2, SEPTIN3, SERINC5, SERPINB10, SEZ6, SEZ6L, SFR1, SFTPA2, SGIP1, SGPP1, SH2D1A, SH2D1B, SH2D4A, SH3BGRL2, SHCBP1, SHISA4, SIDT1, SIGIRR, SINHCAF, SIPA1L2, SIRPA, SKIC3, SLA, SLBP, SLC10A4, SLC12A2, SLC12A5, SLC13A2, SLC16A12, SLC16A13, SLC16A14, SLC16A3, SLC16A4, SLC16A7, SLC16A8, SLC17A9, SLC18A3, SLC19A2, SLC1A4, SLC1A6, SLC24A4, SLC25A22, SLC25A34, SLC25A4, SLC26A1, SLC26A3, SLC26A5, SLC26A7, SLC28A3, SLC34A2, SLC35F4, SLC38A1, SLC39A10, SLC39A14, SLC3A1, SLC44A1, SLC46A1, SLC46A2, SLC47A1, SLC47A2, SLC4A1, SLC5A10, SLC5A11, SLC5A12, SLC5A8, SLC5A9, SLC66A1, SLC67A1, SLC6A11, SLC6A18, SLC6A19, SLC6A7, SLC7A5, SLC9A5, SLC9A9, SLF1, SLITRK6, SLN, SMC2, SMIM14, SMPDL3B, SMURF1, SMYD1, SNAPIN, SNCA, SNCB, SNCG, SNPH, SNX20, SOCS3, SOX9, SP4, SP8, SPECC1L, SPEF2, SPI1, SPNS2, SPNS3, SPON1, SPOPL, SPRY3, SPTSSB, SQLE, SRA1, SRBD1, SREK1, SRRM3, SRXN1, SSBP2, SSTR2, SSTR4, ST3GAL1, ST3GAL4, ST6GAL1, ST8SIA4, STAT1, STAT4, STC1, STC2, STEAP3, STK32A, STK32C, STK38L, STMN4, STOX2, STX11, SULF1, SUOX, SV2A, SVBP, SVEP1, SYK, SYNC, SYNDIG1, SYNDIG1L, SYNE3, SYNM, SYP, SYT10, SYT12, SYT17, SYT6, SYTL5, TACR1, TACR2, TAF4B, TAGLN, TAGLN3, TAL2, TARS1, TASL, TBC1D2B, TBC1D5, TBX21, TBXT, TC2N, TCEA3, TCF15, TCF7, TCN2, TCTN1, TDP2, TDRD1, TDRD15, TENM4, TENT5C, TEPSIN, TF, TFCP2L1, TGFBI, TGFBR3, THEM4, THEMIS, THEMIS2, THSD1, THSD4, TIMM13, TINAG, TKFC, TLL1, TLL2, TLR4, TLR5, TM4SF19, TM4SF4, TMC1, TMEM108, TMEM120A, TMEM132C, TMEM141, TMEM154, TMEM158, TMEM163, TMEM248, TMEM252, TMEM255B, TMEM268, TMEM278, TMEM35B, TMEM37, TMEM41A, TMEM59L, TMEM71, TMEM82, TMIGD1, TMOD4, TMT1A, TMTC2, TMTC4, TNFAIP2, TNFAIP8, TNFRSF11B, TNFRSF1B, TNFRSF8, TNFSF11, TNFSF13B, TNFSF8, TNIP3, TNNC2, TNPO1, TNR, TP63, TPH1, TRAM2, TRAT1, TRIL, TRIM54, TRIM9, TSC22D4, TSHZ2, TSTD2, TTBK2, TTC27, TTC39A, TTK, TTYH3, TUBB2B, TUBB3, TXLNB, UBAP1, UBAP2, UBASH3A, UBASH3B, UBXN11, UBXN7, UCHL1, UHRF1, UNC13B, UNC13D, UNC5C, UPP2, UQCC5, UQCR11, UQCRHL, URB1, USP53, VCAN, VDR, VIL1, VILL, VMA12, VNN1, VPS37D, VRTN, VSIG4, VTN, VWA1, VWF, WBP1, WDPCP, WDR13, WDR17, WDR31, WDR36, WDR72, WIF1, WNT16, WNT4, WNT7B, WT1, XCR1, XKR4, XKR8, XPNPEP2, XRN1, YBEY, YTHDC2, ZAP70, ZBTB20, ZBTB5, ZC2HC1A, ZC2HC1B, ZEB2, ZFPM1, ZNF366, ZNF367, ZNF469, ZNF507, ZNF512, ZNF536, ZNF831, ZP2, ZP4
Column: mmc2.xlsx-STEvsCON_deg_all-Unnamed_13
Caption: Multimedia component 2

Genes (1163): AAAS, AADAC, ABCA3, ABCB1, ABCB8, ABCB9, ABCD3, ABCG2, ABCG5, ABCG8, ABHD2, ABHD8, ACE2, ACOT8, ACSL1, ACSL3, ACSL4, ACTL6B, ACVR1B, ACVR2A, ADAM20, ADAMTS12, ADAMTS18, ADAMTS3, ADAMTS4, ADAMTS7, ADAMTSL2, ADAT1, ADGRA3, ADGRG6, ADGRL3, ADGRL4, ADIPOR2, ADRA2A, AFAP1L2, AFMID, AGMO, AGPAT4, AGR3, AGXT, AIFM2, AKAP19, AKAP6, AKR1E2, ALDH1L2, ALDH6A1, ALDOB, ALDOC, ALKBH8, ALOX5, ALPK3, ALYREF, AMDHD1, AMER1, AMN, AMT, AMY2A, ANAPC15, ANKFN1, ANKRD13D, ANKRD2, ANKRD26, ANKRD33, ANKRD39, ANO5, ANO8, ANTXR2, AOC1, APCDD1, APEH, APH1A, APLP2, APOA1, APOB, APOD, AQP1, AQP11, AQP12A, AQP5, ARHGAP10, ARHGAP39, ARL11, ARMH1, ARPC5L, ARRDC3, ARSB, AS3MT, ASAH1, ASB14, ASB16, ASNS, ASPH, ATL2, ATP10A, ATP10B, ATP11A, ATP11C, ATP13A2, ATP1A1, ATP1B1, ATP2A3, ATP2B1, ATP2B4, ATP2C1, ATP6V0D2, ATRN, AUTS2, AVL9, AWAT1, AXL, B2M, B3GNT2, B3GNT3, B3GNT5, BAMBI, BBOF1, BCAS1, BCAT1, BCHE, BCL11B, BEND6, BEST4, BGLAP, BHLHE40, BLM, BMF, BMP3, BMPR1A, BMPR2, BMX, BRICD5, BRSK1, BST1, BTBD17, BTG2, BYSL, C12orf75, C15orf62, C19orf44, C1GALT1C1, C2CD4C, CABP2, CACHD1, CACNA1H, CACNA1S, CALHM2, CAPN9, CARD9, CARMIL3, CASP8AP2, CASS4, CAST, CAV1, CBY2, CCDC102A, CCDC137, CCDC61, CCK, CCKBR, CCL17, CCL19, CCL20, CCL4, CCL5, CCN3, CCNB1, CCND1, CCNI2, CCNY, CCPG1, CD151, CD164, CD1B, CD200R1, CD200R1L, CD226, CD24, CD248, CD320, CD36, CD74, CD79B, CD82, CDA, CDC20, CDC26, CDC6, CDC7, CDCA3, CDCP1, CDH1, CDH17, CDHR4, CDK2, CDK2AP2, CDS1, CENPI, CENPK, CENPL, CENPO, CENPP, CENPS, CENPU, CENPW, CEPT1, CERS1, CERS2, CERS3, CFAP263, CFAP69, CGN, CH25H, CHAC1, CHEK1, CHEK2, CHLSN, CHORDC1, CHPF, CHRD, CHST11, CHST12, CHST14, CHSY1, CIDEA, CLCA1, CLCN3, CLCN5, CLCN6, CLDN10, CLEC3B, CLIC6, CLIP1, CLRN3, CNEP1R1, CNIH3, CNNM4, CNP, CNTD1, COASY, COG7, COL12A1, COL28A1, COL9A2, COMMD4, COX14, CPAP, CPD, CPE, CPED1, CPN2, CPO, CR1L, CREB3L3, CRELD1, CRMP1, CRYBB3, CRYGN, CSF2RA, CSF3R, CSTA, CTBP2, CTBS, CTRC, CTSB, CTXN2, CUBN, CX3CL1, CXCL13, CXCR1, CYBB, CYBRD1, CYP1A1, CYP2C18, CYP2D6, CYP2U1, CYP2W1, CYP3A4, CYP3A5, CYP4V2, DAGLA, DAPL1, DCBLD1, DCLK1, DCTD, DDHD1, DEFB4A, DEGS1, DEGS2, DENND11, DENND2D, DEPTOR, DGAT2, DGCR2, DGLUCY, DGUOK, DHCR7, DHRS3, DHRS7, DIO1, DISC1, DLL4, DNA2, DNAJB9, DND1, DOCK10, DOK5, DOLK, DPF3, DPP4, DRC4, DSEL, DSG2, DSN1, DYNLRB2, EDEM2, EDEM3, EDN2, EEF1AKMT4, EEF2K, EFNB2, EGFR, EIF2AK3, EIF2B4, EIF4EBP3, ELAPOR2, ELMOD3, ELOF1, EMB, EML3, EMP1, EMP2, ENDOV, ENGASE, ENPEP, ENPP3, ENPP7, ENTPD1, ENTPD5, ENTREP1, EPHA1, EPHX1, ERI2, ERMP1, ERO1B, ESYT2, ETNPPL, ETV4, EXOC6, EXOSC1, EXT2, F2R, F2RL1, FA2H, FABP2, FAH, FAM167B, FAM171A1, FAM234A, FAM89A, FARSA, FAT1, FAT4, FAXC, FBP1, FBXO30, FBXO8, FCRL4, FDPS, FECH, FEN1, FER1L6, FETUB, FEV, FGB, FGF19, FGFBP2, FGFR2, FGG, FGL2, FHOD1, FKBP11, FLRT3, FLT1, FLVCR2, FMC1, FNDC1, FNDC3B, FNDC4, FNIP1, FOLH1, FOXG1, FOXI1, FRMD4B, FRY, FRYL, FRZB, FSCN1, FST, FSTL4, FTCD, FURIN, FUT4, FUT7, FUT8, FZD4, G0S2, G6PC1, GALC, GALNT1, GALNT10, GALNT12, GALNT15, GALNT2, GALNT7, GCAT, GCDH, GCK, GCNT3, GDAP1, GDPD1, GDPD4, GFAP, GFRA3, GGH, GINS1, GJB1, GLA, GLDC, GNS, GP5, GPAM, GPAT2, GPAT3, GPATCH4, GPLD1, GPN2, GPR137C, GPR142, GPR55, GPR75, GPSM1, GRAMD2B, GREB1L, GRHPR, GRIN2C, GRIN3B, GRP, GSTA3, GSTA4, GSTT1, GTPBP3, GUCA2B, GUCY2C, GZMA, H6PD, HACD3, HAPLN2, HAUS1, HEPACAM2, HEPH, HEXA, HEXB, HHAT, HIVEP2, HK3, HLA-DMA, HLF, HMGCS2, HPDL, HPGD, HPS1, HRH2, HS3ST1, HSD17B1, HSD17B10, HSP90AB1, HSPE1, HYPK, IFNGR1, IFT57, IGF2, IGF2BP3, IGF2R, IGFBP1, IGFBP5, IGSF3, IHH, IKBKE, IKZF2, IL13RA1, IL13RA2, IL17REL, IL20RA, IL22RA1, IL4I1, INSIG1, INSR, IQCH, ITGA6, ITGA9, ITGB6, ITM2B, ITPA, ITPKA, ITPRIPL2, JAG1, JAM2, JOSD1, KANSL2, KCNE3, KCNH4, KCNJ16, KCNK1, KCNK13, KCNK3, KCNK5, KCTD7, KIAA0319L, KIAA2013, KIF1A, KIRREL3, KIZ, KL, KLB, KLF15, KLHDC10, KLHDC7A, KLHDC8A, KLHL10, KMT2C, KPNA2, KRT18, KRT80, LAMA3, LAMB3, LAMC1, LAMP5, LAMTOR2, LBH, LCT, LDHB, LDLRAD1, LECT2, LEMD2, LETMD1, LGR4, LHFPL2, LMBRD1, LMBRD2, LMO7, LPGAT1, LPL, LRAT, LRFN5, LRIG1, LRIG2, LRMDA, LRP12, LRP3, LRP5, LRRC20, LRRC7, LRRCC1, LSM3, LTBP1, LYAR, LYSMD4, MAD2L1, MAFB, MALRD1, MAMLD1, MAN1A1, MAN2A1, MAN2B2, MANEA, MANF, MAP3K6, MAP6, MAP7D2, MARVELD2, MAT1A, MATN2, MBL2, MBOAT1, MBOAT2, MCF2, MED11, MED13, MED13L, MELTF, MEP1A, MEP1B, METAP1D, METTL24, METTL25B, MEX3D, MFAP3, MFSD11, MFSD6, MFSD8, MGAT3, MIA3, MICAL3, MICOS13, MIDEAS, MIGA1, MIOX, MIS18A, MME, MMP9, MOGAT2, MPP2, MPV17, MPZL1, MPZL2, MRPL43, MRPL9, MRPS12, MRPS24, MSTO1, MT-ATP6, MT-CO1, MT-CO2, MT-CO3, MT-CYB, MT-ND1, MT-ND2, MT-ND3, MT-ND4, MT-ND4L, MT-ND5, MT-ND6, MT3, MTG1, MTHFD1, MTHFD2, MTMR11, MTTP, MUSK, MVD, MXI1, MYCT1, MYG1, MYO18B, MYO1G, MYOM1, MYOZ3, MZT1, NAAA, NANOS1, NCAPH2, NCF4, NCSTN, NDE1, NDRG1, NDST1, NDST4, NDUFB2, NDUFB7, NDUFS5, NDUFV1, NECTIN1, NECTIN4, NEDD8, NEFL, NEO1, NEURL2, NFATC1, NHLRC1, NHP2, NIP7, NKX6-2, NME1, NME2, NOB1, NOC2L, NOP53, NOS3, NOXO1, NPAS2, NPC1, NPM2, NPM3, NPTN, NR1D1, NR3C2, NR6A1, NRAP, NRG1, NRP1, NSUN6, NTN4, NTNG1, NUDT3, OBI1, OCLN, OLFM4, ONECUT2, OPRL1, ORC4, OSR2, OST4, OSTM1, OTOP3, OTUB1, OXR1, P2RX2, P2RY6, P4HA3, PABPC1L, PADI3, PAK5, PAN2, PANK3, PANX1, PANX3, PAQR3, PATL2, PAX5, PAX6, PCDH1, PCDH12, PCK1, PCMTD1, PCNX1, PCSK1, PCSK5, PCSK6, PCYOX1L, PDE1B, PDGFC, PDGFRA, PDIA2, PDK4, PDLIM7, PEDS1, PFDN1, PFDN6, PFKFB4, PGAP1, PGGHG, PHACTR2, PHETA1, PHOSPHO1, PIGBOS1, PIGN, PIGO, PIK3IP1, PKD2, PKDCC, PKN1, PKN2, PKP2, PLA2G15, PLCB1, PLCD3, PLCD4, PLCE1, PLEKHD1, PLEKHS1, PLIN1, PLOD1, PLOD2, PLPP1, PLPP2, PLTP, PLXNB2, PM20D1, PMEPA1, PMP22, PMVK, PNPLA4, PNPLA7, POLE4, POMT1, PPIL1, PPIL6, PPL, PPY, PREPL, PRKAG3, PROKR1, PRR11, PRRG3, PRSS23, PRTFDC1, PRUNE2, PSAP, PSAT1, PSEN1, PSMB6, PSMD4, PSMD5, PTGDR, PTGER4, PTGES, PTGFRN, PTPN14, PTPN20, PTPRE, PTPRF, PTPRJ, PTPRK, PTPRN2, PTPRR, PTPRU, PTRHD1, PXDC1, PYCR1, PYGO1, RAB15, RAB33A, RAB34, RAB43, RAD51D, RAD52, RAPSN, RARRES1, RASA4B, RASAL1, RASD1, RASGRF1, RASL11A, RASL12, RASSF1, RASSF10, RASSF7, RAX2, RBKS, RBM3, RBP5, RBPJL, RCC1, RELL2, RETREG1, REXO5, RFC5, RFX4, RFX5, RGCC, RGMA, RGS20, RHNO1, RHOH, RHOV, RIOX2, RIPK4, RNASEH2A, RNASET2, RNF103, RNF128, RNF139, RNF207, RNF208, RNF224, RNF26, RNLS, ROCK2, RORA, RPL19, RPL21, RPL22, RPL22L1, RPL23, RPL31, RPL32, RPL35A, RPL37A, RPL38, RPL39L, RPLP2, RPS15, RPS15A, RPS19, RPS24, RPS27, RPS28, RPS6KB2, RRBP1, RRP9, RRS1, RSPH14, RTN4IP1, RYBP, S1PR4, SALL1, SAPCD2, SCARA5, SCARB1, SCNN1D, SCX, SDC1, SDC4, SDF4, SEC61G, SEL1L, SEL1L3, SELENOF, SEMA3G, SEMA5A, SEMA5B, SEMA6D, SERINC1, SERPINB10, SESN1, SETD6, SFRP1, SFRP5, SGK1, SGPL1, SGPP2, SH3BP2, SH3RF1, SHH, SHISA4, SHROOM2, SIRPA, SIRT2, SKIC2, SLC12A4, SLC13A1, SLC13A3, SLC13A4, SLC15A1, SLC16A10, SLC16A13, SLC16A6, SLC16A9, SLC17A5, SLC1A1, SLC1A6, SLC1A7, SLC20A1, SLC22A5, SLC23A2, SLC23A3, SLC25A15, SLC25A29, SLC26A2, SLC26A3, SLC26A5, SLC26A9, SLC27A4, SLC2A13, SLC2A2, SLC2A5, SLC2A6, SLC30A1, SLC30A10, SLC31A1, SLC34A2, SLC35A3, SLC35D1, SLC35E1, SLC35F5, SLC37A2, SLC37A3, SLC37A4, SLC38A10, SLC39A11, SLC3A1, SLC41A2, SLC44A2, SLC47A1, SLC49A4, SLC4A4, SLC5A1, SLC5A12, SLC5A8, SLC60A1, SLC60A2, SLC66A3, SLC67A2, SLC68A1, SLC6A19, SLC6A4, SLC7A1, SLC7A10, SLC7A3, SLC7A5, SLC7A9, SLC9A2, SLC9A3, SLCO3A1, SLIRP, SMAGP, SMPD3, SNRPE, SNRPF, SNRPN, SNX13, SOAT1, SOCS2, SORT1, SOX8, SPIC, SPINK7, SPPL2A, SPPL3, SPTBN1, SRD5A2, ST14, ST3GAL3, ST3GAL4, ST3GAL5, ST6GALNAC2, STAB1, STAT2, STBD1, STC2, STEAP3, STOM, STS, STX3, STYK1, SULF1, SUSD2, SUSD6, SUV39H1, SYPL1, SYPL2, TAC1, TAF1C, TBC1D24, TCF7, TCIRG1, TEKT1, TENM3, TENM4, TENT5B, TEPSIN, TERB1, TEX2, TFRC, TGFA, TGFBR2, THEM4, THRA, THY1, TIMM10, TIMM13, TIMP3, TINAG, TLCD2, TLCD4, TLR3, TM2D1, TM2D3, TM4SF1, TM4SF19, TM7SF3, TMC1, TMC2, TMC7, TMEM140, TMEM168, TMEM171, TMEM184A, TMEM184B, TMEM198, TMEM200A, TMEM214, TMEM258, TMEM268, TMEM37, TMEM41B, TMEM42, TMEM45A, TMEM47, TMEM59, TMEM61, TMEM62, TMEM86A, TMEM87A, TMEM9, TMEM94, TMEM98, TMOD4, TMPPE, TMPRSS15, TMPRSS2, TMPRSS7, TMTC3, TMTC4, TNFRSF11A, TNFRSF25, TNFRSF4, TNFSF10, TNFSF11, TNNT1, TNNT3, TOP3B, TOR1AIP2, TOR3A, TOX, TP53INP1, TPCN1, TPPP3, TRIM23, TRIM45, TRIM63, TRIP13, TRMT61A, TRPC4, TRPM6, TRPT1, TSEN15, TSHZ1, TSKU, TSPAN15, TSPAN4, TSPAN6, TTC17, TTLL7, TTLL9, TTYH3, TUBAL3, TUBB2B, TXNDC12, TYW2, TYW3, UBA52, UBAP1L, UBASH3B, UBE2C, UBE2T, UCHL1, UGCG, UGGT1, UGT8, ULK2, UNC93A, USH1G, USP2, USP44, UST, UTRN, VCPKMT, VEGFA, VILL, VIP, VIPR1, VPS13A, VPS33B, VSIG10, VWA1, WAS, WASF1, WDR35, WFDC2, WNT8B, WSCD2, XKR9, XPNPEP2, ZBTB32, ZDHHC20, ZDHHC5, ZFYVE26, ZMYND10, ZNF319, ZNF366, ZNF608, ZNF638
Column: mmc3.xlsx-STEvsCON_deg_all-Unnamed_13
Caption: Multimedia component 3

Genes (18): ACTB, CLDN1, CLDN2, IL18, IL4, IRF7, MYD88, OCLN, PECAM1, SOCS1, SOCS2, SOCS3, STAT1, TICAM1, TJP1, TLR3, TLR4, TLR5
Column: mmc1.docx-1-Gene
Caption: Multimedia component 1

Genes (17): CLDN1, CLDN2, IL18, IL4, IRF7, MYD88, OCLN, PECAM1, SOCS1, SOCS2, SOCS3, STAT1, TICAM1, TJP1, TLR3, TLR4, TLR5
Column: mmc1.docx-6-Item; mmc1.docx-7-Item
Caption: Multimedia component 1

Paper: PMC9307571
